Paper: PMC13520189
Gene lists read by software from the paper's tables and supplementary files (Rummagene). Names were converted to human gene symbols, whatever the organism studied; row order is not kept.

Column: 40035_2026_570_MOESM1_ESM.docx-1-Gene
Genes (33): SNAP29, STX11, VTN, STX18, VAMP7, VAMP4, SNAP25, ALB, VWF, GC, AMBP, NRXN1, STX16, HSPA8, STX3, PSMA3, SNAP23, A2M, STX4, A1BG, SERPINC1, GAPDH, VAMP3, NCAM1, CDH2, C3, VAMP2, CLU, APOE, SNAP47, VAMP8, AFM, YKT6

Column: 40035_2026_570_MOESM1_ESM.docx-2-Antibody
Genes (14): CD9, TSG101, VAMP7, CSPG4, VAMP8, SYP, GFAP, SNAP25, HSPA8, SNAP29, STX16, MAP2, SNAP23, STX4

Column: 40035_2026_570_MOESM1_ESM.docx-3-Name
Genes (18): NCAM1, CDH2, APOE, VTN, AFM, ALB, SERPINC1, NRXN1, A1BG, C3, HSPA8, VWF, GAPDH, CLU, AMBP, PSMA3, A2M, GC
